Paper: PMC11696010
Gene lists read by software from the paper's tables and supplementary files (Rummagene). Names were converted to human gene symbols, whatever the organism studied; row order is not kept.

Column: 41467_2024_55578_MOESM3_ESM.xlsx-Fig_1b-locus; 41467_2024_55578_MOESM7_ESM.xlsx-Fig_1b-Unnamed_0
Genes (6): CCR5, DNMT1, EMX1, EPHA3, FANCF, RNF2

Column: 41467_2024_55578_MOESM4_ESM.xlsx-Sheet1-Supplementary_Data_2_The_off-target_site_analysis_of_mpegRNA
Genes (7): DNMT1, EMX1, EPHA8, FANCF, KRAS, RUNX1, VEGFA
